Paper: PMC10019710 (part 2 of 2)
Source: Rummagene, which extracts columns of genes from supplementary tables. Genes are given as human symbols even where the study used another organism, and not in the table's order.

Column: pone.0281637.s004.xlsx-SLE_down_hub_genes-Label
Caption: **S4 Table**  Detailed summary of the hub genes for the common and disease-specific gene signatures.(XLSX)  Click here for additional data file
Genes (1247): STAT5A, KRT18, AHR, PAF1, TNFAIP3, RPS12, TEK, FZR1, ONECUT1, YWHAE, PFKP, GEMIN2, KIR2DL3, EZH2, STAB2, SMAD9, DIDO1, RPL7A, NDUFB10, BCL10, CAMSAP1, UBE2E2, TAB2, OSTF1, TNKS2, ISG15, MPZL1, NKX3-1, KRT2, GUCY1B1, DYNLT3, USP2, PDPK1, ATCAY, PEBP1, PCLAF, MARCHF2, MEPCE, PRPF40A, HNRNPA1, USP19, NSD2, TNFSF11, NDUFS3, SP1, ARRB1, ACD, KRT10, GTF2F2, NOTCH3, CBLIF, RUNX1, SQSTM1, HCK, KRT1, TRAF4, EPHX1, RPL23A, EIF4A3, LCK, RPS7, RPS27A, ACVR2A, FLT3, POLB, IRF8, SIRT7, MAPK14, NUP155, SEC23A, CDKN2A, MAGEB2, STK11, PLCG1, MAD2L1, PPHLN1, PSAP, KLF1, ATF7, PCNA, LY9, FRS3, RBM14, EWSR1, RRP15, PLK1, PRKN, SRM, ATXN1, ADRM1, STAG2, ZNF219, RBM25, RABEP2, FRS2, RARA, NFIA, MAPT, ALB, FTSJ1, HSPA9, USP12, CASP1, RB1, VAV1, LRIF1, EPB41L3, SH3GLB1, S100A2, CALCOCO2, NEDD4, SKIL, TBL3, RPL27A, RPLP0, CTSB, KCNJ3, SOX2, CEBPZ, SF3A2, PTPRB, MSI1, RARG, HDAC6, U2AF1, PNMA6A, PBRM1, MAP2K7, MDC1, HDAC1, UBASH3B, PPP4C, HDGF, RIF1, ING2, MRPL58, EIF2B1, LENG1, SH3GL3, SPTAN1, CORO1C, UBE2E1, EEF1G, TIMM13, CSF1, MTOR, CMBL, PKMYT1, LLGL1, AKAP11, RBL1, TTN, IL2, TSG101, CUBN, SRSF6, HSF1, MYBL1, HUWE1, TNFRSF11B, AXIN1, USP11, MAP3K3, TRIM8, RACK1, GFPT1, PRKAR2A, RAF1, RPL4, CD4, GUCY1A2, BMP7, PTPRG, THRA, YWHAZ, PPP3CA, IGSF1, SH3BP5, NDRG1, DHX58, PAXIP1, GRAP2, PALM2AKAP2, NPM1, CD2AP, SYNCRIP, POLR2F, AVPR2, PTPN11, GARS1, ANAPC10, EPHB1, STAT5B, DCXR, ACVRL1, INPP5D, MAP3K5, ENO1, XRCC5, TKT, TSNAX, IL22RA1, CNTN2, GPS1, CREBBP, TAL1, AHCYL1, SMARCA5, CRK, REL, DDX47, GPC3, WWP1, KRT5, STAT2, ACIN1, EEF1E1, CDK20, IFNGR2, CCP110, KIR3DL1, PUM3, RUFY1, VHL, SMARCD2, ACVR1B, TFCP2, KRT16, NFATC3, RADIL, MAOB, PTPRO, HSPA5, ACACA, CAMK2G, BATF, UBE2L3, ITGB3, FCRL3, RPL30, TPM1, RPL12, ILK, GUCY1A1, CYBB, HSPA8, HSPA6, SKP2, SART1, TRIM21, DVL3, PTPN22, BTRC, ING1, FTH1, GET4, KCNJ5, YWHAB, NEDD8, RPS20, RPL11, ERBB2, USP39, SF3A1, ARID1A, BABAM1, RPS3, UBE2W, SLAMF1, MAPKAP1, AKT1, SCOC, FAF1, SIAH2, ZNF675, PLOD3, SORBS3, DUSP10, SKIC8, COL1A1, POU5F1, PCDHA2, RPL24, SORBS2, RPS4X, RELA, RELB, SGK1, STAT3, NFKBIA, LCP2, AKT3, PSMB3, CCNE1, BUB1B, OLA1, XIAP, UBE2D2, MACROH2A2, ARAF, RPL13, CUL3, ARRB2, CD247, SENP3, LRRK2, APC2, TOP1, MIF, HSPA1L, CREB1, PRPF8, PSMD14, JUND, SF1, FBXO6, CSF1R, GRB2, AMY1B, ERG, RPS19, HOXB7, NOTCH1, RPS25, PPBP, PACRG, LSM8, UBB, PSME4, TEF, ENG, DHX9, HSP90B1, CKS2, H2AX, SOD1, RO60, IFTAP, RPTOR, DDIT3, PDCD1, TLR9, RAB31, UBE2E3, JAK2, BLNK, ZC3HC1, COL11A1, OAT, RAPGEF1, HIVEP2, PRPF4, STAT1, RPS6KB1, COIL, CDC27, RAB4A, H2AC7, AKAP9, UBE2Q1, CEBPA, UBQLN4, SIRT1, GANAB, NR3C2, KRT6A, FLOT1, HSPA4, HSPA1B, H3C13, CTTN, CRKL, MKKS, TUFM, DPPA2, CD84, EHMT2, KRT37, CDH1, DGKA, KPNA2, HECTD3, UBC, INHA, FLNB, MCC, PIK3CB, ARID2, RPS15A, KRT79, EPHA8, EDF1, SBF1, CYP2E1, LSM6, DUSP1, DAZAP2, NOS2, UBASH3A, KCNK4, CDKN1B, SMURF1, CDKN1A, GRK2, EGLN3, BCR, SRRM1, CCNA2, PNMA1, UBE2C, RPS28, TBP, RPL7, STK10, RPS8, MAP2K2, PPIF, PRMT1, LILRB4, HDAC3, SON, TUBA1C, MAP2K4, SMC4, RPL21, SUMO2, BAD, USP21, PAX2, IFT54, SIT1, RBBP7, IL6ST, CEBPG, YWHAQ, DRD4, ARRDC3, GHR, RPL18A, DNAJB1, MTCP1, RPS13, ATXN7, RHOQ, PRKDC, SLC4A1, LYN, NFKB1, MAPK9, TERF2, TUBB4B, TP73, KRT6B, MTA2, FADD, ESR1, ASAP1, ROS1, EPHA2, TRMT2A, BUB1, ITGB1BP2, ACTN1, ID2, HSF2, RPL19, FARSB, MAGI3, TAB1, SLC25A5, NHLRC1, STRAP, IDH3A, RPS3A, GRK5, SOCS1, SP3, KCNQ4, SPRY2, LRIG1, TRIM33, ANAPC16, DPM1, RAB1B, MYOCD, AKAP12, ARID1B, FAS, GRK6, MAP3K4, DMBT1, ELOC, PA2G4, DUSP16, RPL18, EEF1A1, PFKL, SMARCB1, PSMD1, TNFRSF10B, TP53BP1, FAM153A, PRKCQ, IL7R, HDAC4, TP53, FN1, RNPS1, PTPRC, WASL, FOS, SLC12A3, MED19, FASLG, PLCG2, GAPVD1, BLK, NUP50, SMYD3, CDK9, ANAPC15, NFYB, H4C1, SGCG, MAPK3, HIRIP3, NOS1, PARD3, UBL4A, IGF2BP1, INHBB, ARHGDIA, ANAPC4, AHI1, MYH6, DPF2, RPL37A, RAB5A, PNMA3, SRXN1, SNCA, AKT2, CSF2RB, RPS14, HRAS, RPS5, NOVA1, MCF2, CXCR4, CBL, ERBB4, HLA-B, HBG2, MALT1, CASP8, ITK, PARK7, IQGAP1, PTK2B, SYK, TERT, GORASP2, TECPR1, POLA1, EGR1, WDR48, UCHL1, CHUK, PARD6A, TCN2, CLIP1, EPS15, PYCARD, BMP2, FOXO1, INSR, COP1, H2AC25, HSD17B4, MAPK8IP1, LTK, PRKCA, TLN1, VPS26A, BMF, SEPTIN2, RPS26, PRKAR1A, PRKAR1B, YWHAH, PIK3CA, BID, ANAPC2, UBE2D1, BAG3, GAB2, WWP2, STAM, SNU13, CTBP2, LSM2, FBXO27, CAV3, KDR, COL1A2, ITM2A, TUT1, POP1, MAPK8IP3, HSPBP1, TRAF6, NDUFS2, BRD7, SCGB2A1, WNK1, HSP90AA1, NAP1L1, NFATC2, SUMO1, FGFR2, CDT1, MET, POLR2E, PHYHIP, DUSP4, JUNB, CD274, ATP1A3, REST, KRT17, DYSF, GAPDH, MAP2K1, PIK3R1, NDUFB9, OXR1, VAV2, MCPH1, NKAP, ITSN1, HLF, IRF3, BATF3, FBXW11, FLNA, F2RL1, EPOR, RPLP2, NOP56, TARBP2, ANAPC5, ORC5, CD33, EMILIN1, PTPRK, S100A6, KHDRBS1, CSNK2A1, MSN, SH3BP2, NUCLEOLIN, KRT9, NDUFB1, ADRB2, ATXN3, SH3KBP1, CBLB, PILRA, CFLAR, CDC73, PHLPP1, EMD, NOLC1, WDHD1, FCGR1A, MYH2, ITGAV, CALM3, RPS27L, MORF4L2, CCKBR, GNAI2, CHD3, IQCB1, EXOC3, MYH10, VIM, ANAPC7, NR3C1, ITGA5, SIGLEC11, SIGLEC10, IFT57, ZNF207, POLR2C, GSTP1, LYAR, SCRIB, MAPK6, SH3GL2, MYO1E, PNRC1, ELK1, PSMA3, CHCHD2, ETV1, DYNC1H1, CHD7, SLA2, FCGR2B, SPRED2, SMARCD1, BMPR2, CD19, UBE4B, PDIA4, SRBD1, RET, DUSP22, SIN3A, ATF2, APC, PSMA5, GSTK1, RPS21, AIMP1, PRKD1, NFATC4, TPR, NHERF2, TREML1, MYT1, FYN, PRLR, AKAP1, ABL1, USP4, CUL1, WWOX, LAT, SMARCAD1, USP20, GATA1, POT1, DBNL, COXFA4, CDK1, DYNLRB1, GSKIP, RBM15, JAK1, CTPS2, ABI1, VRK2, CDC16, MYBBP1A, SH3BGRL, GNG2, FRG1, ACTA1, MMS19, HIVEP1, NUDCD2, PXN, NQO1, HTR4, TFAP4, EPM2A, TNFRSF10A, OAS3, PRXL2B, PSTPIP1, HBB, CCNB1, RPL9, PNMA8A, HSPA13, CASP3, NRBP1, DHX30, MAPK8, LRRK1, POLR2H, PRKACB, DDAH2, UBE2N, HRH1, SYNJ2BP, PAK2, KRT14, FEM1A, CHMP2B, GART, ATXN1L, RAD18, SMARCA2, MYC, CCT8, FYB1, COL5A3, ELK4, BMP6, STAP2, E2F4, TMOD3, CNBP, SOCS3, MITF, PTGES3, ACVR1, SMAD5, PDGFRB, NKAPD1, SOS1, CAST, CEBPD, FPGS, MKNK2, PINX1, EPAS1, TP63, MED24, BTLA, ITGA4, ATM, SLAMF6, POLR2B, TRPV1, RRS1, ACTB, ITCH, NFYA, SPRY4, EEF1B2, MAGEA11, CAPZB, AGO4, SERPINB3, GCN1, VCP, ITSN2, FRAT1, MARK4, SOX14, SUCLG2, MEN1, SNRNP35, SARS2, CDK2, CBS, SFN, OPRD1, NCSTN, DAXX, ASPM, SMARCE1, TNNT1, RPL23, CLC, PTK2, RPS17, SDF2, USP8, APP, NARS1, HIP1, SERPINB4, HADHA, AGMAT, MYO1C, KRT8, LAIR1, BRCA1, JKAMP, TRAF2, UBE2M, DNAJC13, SELE, SAMHD1, HIF1A, PLOD2, MYH1, BRCC3, GDF5, HNRNPL, MAGI2, PHF10, TOP2B, MORF4L1, SSU72, MYCBP, PAN2, SNCG, FASN, KRT84, GALK1, CEACAM1, PDGFRA, SPI1, FBXO2, RPS23, PRPF3, RAD54B, SNRPB, CFTR, KIT, F10, RPL22, SPAG9, SMARCA4, CDH5, NDUFA5, TNFRSF1A, CHRAC1, GAB3, CDKN2C, TAF12, CDK8, SMAD2, BBS10, ADNP, PARD6G, RPL15, CAT, HSP90AB1, MPP1, RUVBL1, TNIK, ACVR2B, BUB3, LARP7, TUBB, PARP1, CDC26, PTPRJ, NCOA3, DEK, ILF3, TUBA1A, LEPR, CCAR2, TOPORS, FOSL2, KAT2B, RPSA, GEMIN5, PTEN, ACTL6A, CD5, DDX21, SGCA, DAB2, ELP1, SH2D3A, MACROH2A1, RPL31, PRKACA, MYH9, PURB, TYK2, PTTG1, VPS35, EIF2AK2, DDX1, SNX18, AXL, M6PR, NFE2, KRT7, DUSP8, SORBS1, SPRY1, SMAD1, VCAM1, TCF3, CTR9, LMO4, MTPN, CD38, COPS5, ZAP70, OPTN, CSK, LLGL2, CAND1, ERBIN, FXR2, FCGR2A, BCL2L1, MBTPS1, AKR1C3, BCL2L11, IL4R, DNAJC5, SIGLEC5, HBG1, EIF6, RPS6, PTPN6, ABCB1, TERF2IP, PSMB1, TAF13, P4HA2, TK1, YES1, SUGT1, RBBP4, CDK18, MRGBP, MST1R, PRPF31, SART3, FLT1, PSMC5, HBA2, RCOR1, JUN, PHAX, PPP2R1A, ATXN2, HNRNPK, OXCT1, EGFR, HSPB1, SLA, EZR, SRSF1, USP33, USP15, CYP3A4, SNRPB2, SMARCD3, NDUFA2, ANAPC1, NOP58, HTR2A, AIMP2, MAP3K7, NPEPPS, NTRK1, SCAND1, LST1, UBE2D3, BFAR, PAICS, ARHGEF7, ZHX1, RHOA, NHERF1, BAG2, CPNE1, PRKCZ, GNB1, GPR37, IKBKG, SYNM, CCDC85B, LEO1, YY1, APOBEC3B, HSD3B2, SMAD3, CASP10, PSMD4, CDC42, BANF1, ACSBG2, RMP64, NR5A1, SEC24A, HDAC9, CAV1, HNF4A, STMN1, SMG5, UBE2G2, MPIG6B, KRT6C, MAP3K11, POP7, SRC, NCK1, GBA1, RHOXF2, POU2F1, HBZ, CUL5, CTSL, IDH3B, BCAR1, MCL1, HNRNPR, TLR4, MAGOH, CCNB2, PIAS2, CDC20, RAC1, SAP18, CDC23, WDR62, INHBA, CMSS1, AR, LIMS1, NR4A1, TINF2, NFYC, SNRPA1, PARD6B, GNL3, SMAD4, PIK3R2, IRS2, DIABLO, CSNK1A1, RAC3, PGR, RPL6, ERBB3, NCOR1, GSK3B, GPRASP1, RPL5, ACTG2, F7, IRS1, VARS1, GNAS, RPF2, USP46, DMWD, BAG1, HLA-DRA, SMARCA1, TAF11, CUL2, ELF3, PNMA2, DDR1, CUL4B, PHLDA3, BAZ1B, RTF1, RAD23B, RPL10L, YWHAG, TSC22D4, CARD11, TERF1, UGDH, STUB1, NUBP2, FGR, WBP4, ARHGEF10, RANBP3, CD40, DBP, IARS1, BCL2, LSM7, PHKG2, TCN1, RPS16, USP7, ELAVL1, DOK1, SPTA1, DNAJA3, TAF6, HSPD1, DRAP1, CSF3R, CAD, CARD9, TGFBR2, MDM2, SHC1, UBA1, COPS6, EIF4E, BAG5, RBPMS, ZNF512B, KDM5B, EP300, UBE2V1, PRKCI, TULP3, NEB, SIGLEC7, C6, MBTD1, IRF1, IGF1R, RAB35, S100A8, BLOC1S2, CCDC88C, CAMP, PPIH, MAP3K1, S100P, BTK, STS, FBXO5, RPS2, KIR2DL1, GAB1, TPH1, CARM1, ANAPC13, SPTBN1, TCL1A, PTGER4, HLA-DRB1, E2F1, PEX14, CLASP2, SMARCC1, RPS11, CFAP91, HNF1A, HDAC2, CEP126, CENPU, LSM4, EFHD2, UBE2V2, SMYD2, RPS24, CDKN1C, RUNX2, KRT3, SH2B2, SULT1A1, U2AF2, MAP3K2, RPL14, SMARCC2, CDC37, RABEP1, INPPL1, CTNNB1, RPL10A

Column: pone.0281637.s005.xlsx-RA_up_MF-Genes
Caption: **S5 Table**  The GO-term and enriched pathway details for common and disease-specific (RA and SLE) gene signatures.(XLSX)  Click here for additional data file
Genes (22): ABCA1, SLC22A4, ACVR2A, ARG2, SNX16, EDA, PGM3, OASL, ADAMDEC1, NFIL3, LCOR, B4GALT5, HMGB2, CXCL1, SLC26A8, CD200, SMURF2, RGS2, CYP1B1, SACS, ANXA3, CCNA2

Column: pone.0281637.s005.xlsx-RA_pathways-Genes
Caption: **S5 Table**  The GO-term and enriched pathway details for common and disease-specific (RA and SLE) gene signatures.(XLSX)  Click here for additional data file
Genes (20): COL17A1, CAMP, PTGS2, MLH3, PGM3, B4GALT5, SMURF2, PLOD2, ARG2, ACVR2A, BPGM, ICOS, CXCL1, CCNA2, SLC22A4, PLAUR, RGS2, B2M, CYP1B1, ABCA1

Column: pone.0281637.s005.xlsx-RA_down_CC-Genes
Caption: **S5 Table**  The GO-term and enriched pathway details for common and disease-specific (RA and SLE) gene signatures.(XLSX)  Click here for additional data file
Genes (19): NDUFS8, SAMM50, DNAJB2, TSR1, BCS1L, SCARB1, RPL28, KLHL25, CBX7, POLR3C, ANAPC5, KCNA3, MAPRE1, VEGFB, MAPK3, ARL2BP, MAN2B2, ALDOC, TELO2

Column: pone.0281637.s005.xlsx-RA_down_MF-Genes
Caption: **S5 Table**  The GO-term and enriched pathway details for common and disease-specific (RA and SLE) gene signatures.(XLSX)  Click here for additional data file
Genes (28): MAN2B2, MAPRE1, VEGFB, RBM4, ANAPC5, IL3RA, KCNA3, POLR3C, POLG2, TELO2, SLC10A3, ARL2BP, TGFBRAP1, FOXJ3, EIF4B, SCARB1, NDUFS8, USP13, BCAT2, DNAJB2, EIF4EBP3, LAG3, TSR1, DNAJB1, MAPK3, CTNNBIP1, ALDOC, ACO1

Column: pone.0281637.s005.xlsx-SLE_down_CC-Genes
Caption: **S5 Table**  The GO-term and enriched pathway details for common and disease-specific (RA and SLE) gene signatures.(XLSX)  Click here for additional data file
Genes (18): HSD3B2, CLC, RPL24, PARD6B, CDC23, CAMSAP1, SMARCC2, RPL37A, STK10, ACVR2A, ADRB2, FCF1, COBL, CBL, IDH3B, NDUFA5, STUB1, SLC27A5

Column: pone.0281637.s005.xlsx-SLE_down_MF-Genes
Caption: **S5 Table**  The GO-term and enriched pathway details for common and disease-specific (RA and SLE) gene signatures.(XLSX)  Click here for additional data file
Genes (32): CAMSAP1, TEF, COBL, HSD3B2, PTGER4, ADRB2, PTPN11, BUB3, IDH3B, NDUFA5, SLC27A5, CLC, PARD6B, SMARCC2, DGKA, MBTD1, SMYD2, MALT1, TNFSF11, AKR1C3, MAPK8, SART3, ITGB1BP2, CBL, ACVR2A, ACSBG2, DHX30, AKAP1, STUB1, CYP2R1, NFYB, HRH1

Column: pone.0281637.s005.xlsx-common_MF-Genes
Caption: **S5 Table**  The GO-term and enriched pathway details for common and disease-specific (RA and SLE) gene signatures.(XLSX)  Click here for additional data file
Genes (31): AFG3L2, B4GALT5, DHRS9, ACO1, USP13, ALDOC, ANXA3, NUCKS1, IDH3B, OASL, ROBO3, CDK1, GALNT4, NMT2, ARHGAP32, SLC26A8, EIF3L, YTHDF2, GPS2, MAPRE1, NFIL3, SLC22A4, VEGFB, GSPT2, RBL2, POLG2, EIF4B, DEFA4, ACVR2A, CCNA2, TGS1

Column: pone.0281637.s005.xlsx-common_pathway-Genes
Caption: **S5 Table**  The GO-term and enriched pathway details for common and disease-specific (RA and SLE) gene signatures.(XLSX)  Click here for additional data file
Genes (19): DHRS9, CAMP, ROBO3, GSPT2, AFG3L2, ALDOC, CCNA2, SLC22A4, RBL2, CDK1, ACVR2A, TNFSF13B, SRSF8, RPS28, ACO1, IMPDH2, GALNT4, EIF4B, VEGFB

Column: pone.0281637.s002.xlsx-Sheet1-RA; pone.0281637.s002.xlsx-Sheet1-SLE
Caption: **S2 Table**  Expression details of the 62 common gene signatures in RA and SLE.(XLSX)  Click here for additional data file
Genes (62): MAPRE1, SLC22A4, LDOC1, OASL, LRFN3, ACO1, NUCKS1, YTHDF2, ALDOC, VPS51, NOP53, GALNT4, FAM135A, DHRS9, CNNM3, WDR59, LHFPL2, AFG3L2, GPS2, ID3, TNFAIP6, HIVEP2, CAMP, COQ8A, TGS1, PACSIN1, MPRIP, GSPT2, ROBO3, SRSF8, RPS28, KLHL25, CDK1, USP13, KLHL8, DEFA4, EIF4B, SLC26A8, NCAPG, POLG2, TMEM8B, PBK, VEGFB, CCNA2, EIF3L, SERTAD2, RBL2, HERC6, B4GALT5, TNFSF13B, CBX7, ARHGAP32, ACVR2A, ANXA3, IMPDH2, PDZD4, NFIL3, DDX60L, SRGN, CLIC3, NMT2, IDH3B

Column: pone.0281637.s003.docx-0-Gene_name
Caption: **S3 Table**  A list of 50 most significantly up or downregulated genes for RA and SLE.(DOCX)  Click here for additional data file
Genes (25): DEFA4, CTNNAL1, MLH3, TNFAIP6, CD200, HMGB2, ANXA3, ACVR2A, ARG2, B2M, SMURF2, SACS, SRGN, CLDND1, RGS2, PTGS2, FAM76A, SLC22A4, CAMP, PHTF1, COL17A1, PLOD2, CCNA2, NFIL3, LHFPL2

Column: pone.0281637.s003.docx-0-Gene_name_1
Caption: **S3 Table**  A list of 50 most significantly up or downregulated genes for RA and SLE.(DOCX)  Click here for additional data file
Genes (25): MLF1, BPGM, EDA, OASL, CXCL1, ZBTB41, RTL9, CENPQ, B4GALT5, LCOR, TNFSF13B, SFT2D1, PGM3, CYP1B1, ADAMDEC1, ATP8B4, SLC26A8, PLAUR, SNX16, ZNF292, ICOS, ABCA1, TBC1D19, CD226, DRC8

Column: pone.0281637.s003.docx-1-Gene_name
Caption: **S3 Table**  A list of 50 most significantly up or downregulated genes for RA and SLE.(DOCX)  Click here for additional data file
Genes (25): DDX10, AHCY, USP13, ANAPC5, DDX42, TATDN2, LAG3, ZNRD2, ZMYM3, POLG2, LDOC1, CBX7, RBM4, VEGFB, CTNNBIP1, TSR1, PDAP1, IL3RA, SCARB1, MAPRE1, KCNA3, EWSR1, MAN2B2, TELO2, DDX19B

Column: pone.0281637.s003.docx-1-Gene_name_1
Caption: **S3 Table**  A list of 50 most significantly up or downregulated genes for RA and SLE.(DOCX)  Click here for additional data file
Genes (25): KLHL25, ACO1, RPL28, BCAT2, NDUFS8, DNAJB2, G3BP1, DNAJB1, MAPK3, TGFBRAP1, ALDOC, ARL2BP, BCS1L, FOXJ3, RALY, EIF4EBP3, HIVEP2, TGIF2, POLR3C, VARS1, ATP5F1D, SLC10A3, ABHD14A, SAMM50, EIF4B

Column: pone.0281637.s003.docx-2-Gene_name
Caption: **S3 Table**  A list of 50 most significantly up or downregulated genes for RA and SLE.(DOCX)  Click here for additional data file
Genes (25): IFI27, OAS1, OAS2, HERC5, OASL, IFIT1, IRF7, ISG15, OAS3, IFITM1, RSAD2, IFI44L, SCO2, TDRD7, PLSCR1, IFI44, MX2, TAP1, IFIT3, LY6E, BST2, IFI35, SAMD9, IFITM3, MX1

Column: pone.0281637.s003.docx-2-Gene_name_1
Caption: **S3 Table**  A list of 50 most significantly up or downregulated genes for RA and SLE.(DOCX)  Click here for additional data file
Genes (25): LAMP3, CLIC1, PHF11, HERC6, TOR1B, SP110, SIGLEC1, TNFSF10, NMI, CHMP5, RTP4, IFI6, ISG20, IFIT2, SQOR, TNFAIP6, IFI16, LAP3, IFIT5, STAT1, ZBP1, IFIH1, ANXA3, SERPING1, PARP12

Column: pone.0281637.s003.docx-3-Gene_name
Caption: **S3 Table**  A list of 50 most significantly up or downregulated genes for RA and SLE.(DOCX)  Click here for additional data file
Genes (25): DHX30, ACSBG2, MAPK8, BUB3, MALT1, DGKA, RETREG1, AKAP1, DMWD, CLC, PTPN11, RPL24, DIDO1, SMARCC2, TNFSF11, PLOD3, AKR1C3, STUB1, PARD6B, SART3, HIVEP2, MTCP1, IFT57, HRH1, CAMSAP1

Column: pone.0281637.s003.docx-3-Gene_name_1
Caption: **S3 Table**  A list of 50 most significantly up or downregulated genes for RA and SLE.(DOCX)  Click here for additional data file
Genes (25): STK10, ITGB1BP2, TCL1A, ACVR2A, ITM2A, CBL, NDUFA5, CDC23, FCF1, ADRB2, HSD3B2, CYP2R1, SLC27A5, KRT37, RABEP2, IDH3B, RPL37A, PTGER4, PNMA3, PNMA1, SMYD2, NFYB, MBTD1, TEF, COBL
